Paper: PMC7442652 (part 11 of 14)
Gene lists read by software from the paper's tables and supplementary files (Rummagene). Names were converted to human gene symbols, whatever the organism studied; row order is not kept.

Column: 41467_2020_17876_MOESM7_ESM.xlsx-Data_4-Unnamed_7
Caption: network is built by extracting PPIs from PPI network between cell-type-specific genes (Supplementary Data **4 and Supplementary Note 4**)  Supplementary Data 4
Genes (1542): UBE2G2, CHST1, EMP1, C1orf54, CRIP2, HNRNPC, PARD3, CLIP1, PLSCR4, ZBTB1, PRCP, NT5DC3, RAPH1, HMGCLL1, HIVEP2, ZFHX3, CELF1, SIPA1L2, SAMSN1, PTPN13, SCLT1, CLU, CERS6, APC2, CADPS2, ARHGEF17, PRDX6, FXYD1, FYN, DDIT3, TOP1, ACADVL, CTIF, PKM, RANBP3L, PKN2, PPARGC1A, EHBP1, PALS2, RASGEF1C, HLA-DPB1, AHCTF1, FADS3, ZHX3, C1S, SLC7A11, CD2AP, SAMD4A, GNB4, TNS3, NAMPT, BMPR1B, ATP13A3, BHLHE41, CRELD1, ATL2, EXOC4, LRRN2, ATF7IP2, AK1, PAG1, NFKBID, EIF3E, SHISA6, GPC6, ITGA7, SLC8B1, GPBP1, SPARC, MARCHF3, CYCS, HYDIN, PDGFC, TANK, PEAK1, ARHGAP31, MT1G, ANKDD1A, PRICKLE2, MCC, ME1, ATG16L2, VOPP1, TTN, CYBA, ATP6V1B2, AGL, DZIP1, IER5, CAB39L, PIK3R1, ABI2, RNF150, INPP5D, PDZD2, PLCD1, ABR, NOL4, RAPGEF3, GPCPD1, CFAP43, FUT9, GABARAPL1, MAP3K8, CDC42EP4, SNTB1, PDE9A, ABAT, KCNJ16, YAP1, SYNE1, RFX3, SLC35D4, SH3BP2, TREM2, ANTXR1, HES1, NEBL, SAT2, CD74, HSPA5, GAK, LYST, ZC3HAV1, ARRB2, UQCRC2, ARHGAP26, GULP1, STXBP5, DDAH1, ULK4, ZFYVE28, MOB1B, OLR1, NKAIN4, G0S2, GRIK3, SUCLG2, BSG, CPEB4, DUSP1, NRXN1, CHD6, PDXDC1, COL16A1, PUM1, ZNF438, FAM110B, CRB1, IRAK2, CYP4F3, GPR37L1, DNAJA1, ZIC1, CACNA2D3, UBR4, SYT1, P4HA1, SLC3A2, ANKFN1, RB1, EAF2, MRAS, KLF6, ATP2A2, HSPA1A, TMEM132A, SYT17, PFKFB2, CRLF3, RGS1, CPEB3, MSRB3, HSPA8, ZC3H12C, CDKN1A, SOAT1, HOOK2, DENND5B, TMEM232, KCNIP4, ZSWIM8, PAWR, CH25H, DOCK4, LRRK1, SLC4A4, FANK1, PITPNC1, DRC9, MEIS2, ADCYAP1R1, XAF1, SKIC8, SH3RF3, ZEB1, PPP4R4, CD44, CTDSPL, SOS1, CNIH3, PAM, CCDC85A, ARID1B, SPOCK2, TLE3, HDAC9, ENTPD1, GRAMD1C, SDC2, DDAH2, CELF2, SLC19A2, WIPF2, TNFRSF10B, CKMT2, KLHL6, NR2F1, CDH20, RIMS2, RCN1, IL1B, UST, DCAKD, SON, CAPS, GSAP, RANBP9, TPM1, ALDH7A1, CNTN4, MLC1, ELN, HSF4, TENM3, SYBU, STAT3, RGMA, PHF21B, COX20, STARD3, DYNC2I1, EEIG2, PTTG1IP, APOC1, VEGFA, CACNB2, CSTPP1, TFRC, KMT2C, PLCXD3, MPRIP, C6orf62, DAPK1, A2M, FZD3, SFMBT2, PELI2, MAPK4, SMOX, RASL12, PTGES3, RBM47, UPP2, CEP112, GADD45B, IFI16, QTRT1, AKT3, PLCB1, ANXA1, COL5A3, ATF3, SELENBP1, RANBP2, REPS1, SNCAIP, THSD7A, RAB7A, HVCN1, EFEMP1, IL17D, VAC14, CSGALNACT1, HELZ, NR4A2, MERTK, SIK2, DOCK7, PDE3B, CACNB4, ZHX2, SMARCA2, SERPINI2, LRRC9, ADM, RASSF4, PRDM5, NPL, GBP2, FTO, LRRIQ1, SPI1, TCF25, DST, SYNPR, LY86, DENND4A, SLC1A3, PFKP, IL6ST, PRKG1, JARID2, NDRG2, NDRG4, ARHGAP25, SQSTM1, ABCA1, JDP2, SUGCT, ARID5B, APAF1, NCOA2, CHD4, GPC5, DPP6, GFPT2, IRAG1, JAM2, TAGAP, ATP8B4, CACNA1B, B3GAT2, PREX2, GRIN2C, PITPNM2, LRCH1, MALT1, RIN3, ST3GAL1, HLA-A, ITM2C, B4GALT1, ATP2B1, BBOX1, FBXW7, TCF7L2, TBC1D22A, PTPRC, EEF2K, ATP2B2, LRRC4C, HEATR4, LPIN1, DENND2B, LRAT, GADD45G, RPL31, TAPBP, CDK5RAP3, RPL27A, DCLK2, ARHGAP42, C9orf72, ACAP2, CXCL8, USP3, FCER1G, RUNX1, RIPK2, SDS, HS2ST1, ZFP36L1, ZFAND6, BAIAP2, NHSL1, LSAMP, ARHGAP15, RIMKLB, GABBR1, ZNF331, FRMD4A, SOX5, APCDD1, B4GALNT4, CX3CR1, RPS19, DHX9, SLC37A1, RAP1GAP2, TET2, PPM1K, MAT2A, FOXN3, GPRC5C, MACF1, DCAF5, DPF3, TMT1A, SPATC1, ADAM28, SSPN, OSBPL6, ECE1, MALRD1, TRPM3, SLC38A1, NALF1, WWOX, CNTFR, DNAJC1, CEP85L, TOX, SLC16A9, LAMA1, RHOC, ZNF516, DKK3, LRIG1, AFF1, PRKD1, PYGB, UQCRB, TCF4, EGLN3, ALDH1A1, OGFRL1, TPD52L1, PIK3C2A, LRRFIP1, VCL, ANO6, SPDYE2, ACACB, ADCY8, CLYBL, ANK2, NFATC2, DLGAP1, TIMP3, CCDC30, MSI2, TEAD1, HK1, PLEC, SAFB2, CDHR3, ENHO, CABIN1, DNAJA4, IQCK, MBNL1, AHNAK, MXD1, CFAP44, HIF1A, ENKUR, ADGRB1, ST6GAL1, HLA-DQA1, MYOM1, FMN2, SEC14L1, BCAN, TNR, LONP2, MIS18BP1, ITGA6, RYR1, CHN1, AKAP13, PIRT, IL17RB, SCMH1, CHL1, ADAM9, SIRAL2, KCNN3, PIK3R5, ARL17B, FMNL3, RAB20, NR3C1, FOXO3, NTNG1, PABPC1, SPRED2, AEBP1, LIFR, KCNN2, FER, FCGRT, GJA1, MOK, SPIDR, ABHD8, MT3, MICALL2, PDZRN3, NCOA1, STXBP5L, FILIP1L, HMGN1, STOX1, KCND2, INSIG1, FAM184A, PILRB, ARGLU1, SPIRE1, SDC3, COLEC12, FLRT2, GINS3, C8orf34, DNAI4, BCO1, SERPINE1, TMEM108, CPSF7, AKT2, FBXO34, MAST4, MAML3, CPE, GLIS3, HMBOX1, KIAA1958, MNDA, SKAP2, NLRP1, NMD3, EYA1, SERPINH1, LDLRAD4, SBF2, ZMIZ1, EPB41, INPP4A, SRRM2, EYA2, TMEM38A, NRP2, RNF144B, MAGI3, KHDRBS3, COL27A1, MEF2A, MTHFD1L, NRG3, GOLGB1, HAVCR2, WWC1, SRGAP1, TENM4, PKIA, LGI4, BOC, PLOD2, ACOT11, LAPTM5, GMPR, TP53BP2, IFITM3, ZFYVE21, PPP3CC, PCP4, SPARCL1, HPS3, NTSR2, HSPD1, STOM, SMYD3, IER3, CHD9, DRC11, FAT1, TRAK1, TRDN, RFX4, SYNPO2, FRMPD2, CRACD, RBBP6, CKS2, SYTL3, SNRNP70, NTN1, CD83, DNAH7, C3AR1, SERPINB9, CDK14, NCEH1, EFHC1, LTBP3, ARRB1, ASAP1, BASP1, EPS15L1, USPL1, PSMA1, FNBP1L, LRFN5, MAN1A1, ESRRG, LRP4, VAV3, EGFR, RGS12, MAK, ATOH8, NSMF, HS3ST4, LMNTD1, KALRN, CECR2, DGKI, HMOX1, STK4, ASPH, CADPS, FAM107A, AUTS2, ENPP5, ASPNAT, STK33, CNTNAP5, MYCBP2, CDIP1, VWA3A, TSHZ2, ZFP36L2, LPAR6, ELMOD1, SIRPA, HSPA1B, ENTPD2, ERGIC1, EFNA5, PFKFB3, ZFAND5, TTYH3, ABTB3, SPEG, BAIAP3, SMAD3, PTPRG, ADGRB3, IKZF1, TMTC1, SMAD1, SNAP23, HSPA4, CCDC14, DOCK8, RREB1, N4BP2L1, EPB41L2, CACNA1D, TNFRSF1A, AFF4, NRCAM, ZFP36, LCA5, MED12L, LAMA4, CPNE5, RHOBTB3, UBC, HILPDA, DAAM1, CHPT1, EPC1, PABPN1, ID2, DLGAP4, NFKBIA, IGFBP5, PDK4, BTG2, SPTBN4, RAPGEF1, CHD1, FOXO1, UBR5, LRP2BP, CD38, SPAG1, TNRC6B, MS4A6A, CFAP221, RIN2, MKNK2, LCNL1, RNF24, FGGY, CMYA5, PPP3CA, FGF2, CALR, FAM13A, TAOK3, PLXNB1, GOLIM4, PLCD3, HLA-E, RHOQ, ABHD3, ADGRG1, MYOF, COG5, DBI, CFAP157, CGNL1, STRBP, KLF7, AXL, SLC25A37, CDH23, GON4L, USP2, ABLIM1, TOM1L2, HSPB1, ANGPTL4, HIF3A, APMAP, EPHX1, WWTR1, RPS23, CD81, LRP1B, VCAN, GJB6, RSPH1, C2CD2, CAMK4, APBA2, PLAUR, DHRS3, NXN, OSBPL11, DCAF6, GALNTL6, ATN1, AQP4, CSDC2, DCDC1, GLUD1, ITPR1, ARID1A, SOX2, SHANK2, CHST15, CKB, ELL2, SFXN5, IRS2, BCL6, GNS, RHEB, ZMAT4, H2BC21, GPR183, PACRG, KREMEN1, HDHD3, C1QC, GAN, SORL1, NFIA, GRM5, HNF4G, DPP10, ZFAND2A, LUZP1, PLCB4, DGKB, LRP1, CDH2, CD14, HMCN2, PRKCE, SLC1A2, CYTH3, ETV6, BAG3, FAM177B, GPM6A, ARHGAP24, HIP1R, ROBO2, ARNT2, GPD2, RASD1, UTRN, BMPR1A, HADHB, SDCBP, APPL2, MCF2L2, C2orf72, AP1B1, GRINA, PEBP4, ZNF710, RNPC3, SPMIP6, ITGA9, ADRA1A, DNAH9, ARHGEF10L, KCTD1, ZFPM2, ST8SIA1, SLC25A18, NTRK3, TLR4, SLC25A26, TBC1D2B, PHYHIPL, KIAA1217, SPTAN1, TBC1D1, PCED1B, SHROOM3, RALGPS2, GSTM3, NWD1, HSPA6, HSP90B1, PPP1R1B, NAPA, FCGR2A, LDHB, GHR, SPATS2L, TUBB4B, PPP1R42, PAPLN, NME5, PHKG1, SLC14A1, DENND1A, PNMT, PDLIM3, CAPN1, DNAAF1, PBX1, CA12, ATP1A2, LAMA2, SLC24A4, SEPTIN9, MT1E, ENO1, IFRD1, JAK1, DCHS2, CCS, ITSN1, TENM2, ATXN7L1, GRAMD1B, SH3PXD2B, SPHKAP, STAG1, PBXIP1, SRSF3, PLA2G4A, IQCH, ZBTB7C, BLNK, CD109, ABI1, SCPEP1, IER2, RAB31, SLC22A5, CFAP210, SPAG8, ADAP2, LDB2, MCL1, PIAS1, PPM1L, SNRK, AHCYL2, ZNF692, PPP6R2, KYNU, CAMK2D, TIAM1, PKD1, WNK2, NEK11, FOXP1, FGD4, TTC17, FGF14, RBM6, FAT3, KIAA1671, HLA-DRA, PDGFRB, ACO2, CAMTA1, FBXO2, MAP3K5, SLC35H1, CCDC146, DYRK1A, ETNPPL, TEX9, TNFAIP3, CACNA1A, FADS2, LUZP2, DNAJB6, SYN3, CABLES1, RHBDL3, IGFBP7, PACS1, SLC4A7, RGL2, CC2D2A, GALNT18, HLA-C, SLC1A4, ABCC9, HLA-DRB1, MGAT4C, SLC6A1, SLC2A3, FAM135B, PRKAG2, MANBA, LMCD1, CDH10, XPO1, TAB2, ANKRD44, MKLN1, BCL2, KIT, KAT2A, CREM, IGSF10, PAQR3, PDE3A, SLC39A12, CDK10, GAREM2, ADGRL3, BAALC, AGT, HNRNPH1, GAD1, DTX1, SLC7A10, FADS1, CYFIP2, IDH2, PALM, FGFR1, EDNRB, PHTF1, SLC8A1, ALDH1L1, RGS6, RPS6KA2, NFATC3, CPNE8, FAM149A, RAB1A, CADM2, SYCP3, RNF19A, ARHGEF26, TAL1, ITPKB, KCNQ3, DNAJB1, RASSF8, MED13L, C3, KANK1, BICC1, NCKAP1, TJP2, SETD5, ITGAX, DNAH6, LCAT, NOTCH2, BMP2K, DPP7, HERPUD1, TMEM67, TGIF1, CHST11, KIAA0930, MINK1, CACUL1, HK2, DCLK1, FOXP2, ENSA, SRGAP3, PHACTR2, MATN2, MT1M, RPL23A, LARP1, BMPR2, RPS24, TTC7B, CTNND2, CTNNA2, TRIM9, PHF14, TRIP6, CHST9, JUN, LMNA, PRDM1, RAMP1, NMT1, WDR49, KLF12, CCL2, PRDM16, AIF1, RGS7, UGCG, STK38L, NPAS2, H3-3B, ARHGEF11, DNAI1, TRA2B, NFAT5, TTC21A, MSR1, FKBP10, XPR1, CREBBP, MFHAS1, HLA-B, CXCR4, RAD9A, SLC35G2, RUNX2, ITGB5, ST3GAL6, CTSB, NT5C2, ABI3BP, MASP1, LIMS1, ANKRD11, SOX9, TMEM178B, APC, B3GNT5, LRRC8A, STARD13, CPED1, FARP1, BTAF1, RHBDF2, ARMC3, GFAP, CCNL2, ALDH2, ACSS1, CYRIA, ADAMTS9, CAMK2B, STIM1, ASRGL1, IMMP2L, BLTP1, C1QB, GNA12, PPP1R15A, FNDC3B, DLG5, SYNDIG1, RGS20, CPAMD8, SPAG17, IRF2BP2, AHDC1, RGS10, ATG7, PPP1R3C, PXDN, LPIN2, PALLD, TGFBR1, APBB3, CFAP54, MGAT1, NIN, SGSM2, GNAS, GRID2, RASSF3, CMTM6, HPSE2, KDM5B, MYBPC1, SNTA1, AHCYL1, SLC18B1, FRY, P2RY12, ADAMTSL3, ATP6V1H, RASAL2, XBP1, AQP1, DYNC2H1, CACNA1C, EPB41L5, LGI1, THRB, MAF, IFFO2, FGFR3, KAT2B, RTTN, GRIK1, SORBS1, CPNE4, NAV3, VWA3B, TMEM176B, HSD17B14, RBMS3, BRINP3, CLUH, PRMT9, SMAP2, MBOAT7, SLC25A25, DISC1, HS6ST3, PTPRJ, BCKDHB, MYO9A, CRY2, REL, CLK1, SLCO1C1, DTNA, REV3L, GIGYF1, WFS1, MEF2C, ATP1B2, ID3, SND1, ATP2C1, LGR6, RNF212B, PLCH1, GALNT10, NTRK2, CSMD3, PCDH7, PDE4DIP, SNAP25, CLASP1, KNDC1, PLXDC2, MLLT10, RGS2, TCF7L1, TNRC6A, ABCC4, CPVL, PPFIA1, ANKS1A, USP53, BMP7, PON2, PLPP3, SIDT1, PPP1R9A, ZNRF3, SLC20A2, FAM227A, HSPA9, SH3GL2, ATP2B4, ACSS3, RORB, TPST1, ECHDC2, LYN, FABP5, CAMK1D, JAKMIP1, DMPK, ZC3H7A, ADAM33, CSF1R, RORA, KIAA1549L, SLC7A5, MLF1, RAB34, TSC22D1, FKBP4, LPP, PGAM2, FRS2, ABCD2, DENND1B, PILRA, LRRC3B, ANGPTL1, ZNF277, TMOD1, ARIH1, APBB1IP, TMEM220, F3, PLD5, SESN3, ASTN2, PTCH1, JUNB, ARHGAP32, BRINP1, AGBL4, HDAC7, ITM2B, SLC15A2, INPPL1, PSD2, ACAA1, EPHB1, PTCH2, ZSWIM6, TBC1D4, CSF3R, BCAR3, HSPB8, PLCG1, HLA-DQB1, TPT1, PHF20, RUFY3, CD86, CRB2, CEP126, TTC19, CDC14A, DPYSL3, GLI3, PRRX1, TNFRSF1B, GEM, TRPS1, SSBP2, LAPTM4A, PSAP, SASH1, ATXN2, CCNH, PPP1CB, PAMR1, LYVE1, FAP, CTBP2, B3GLCT, SNED1, EXPH5, TTPA, PLCE1, RNF38, RAB11A, LAT2, GGA2, EGR1, UBAC2, GOLGA8B, RYR3, CHD2, GPAM, KCNB1, ACSBG1, GNA13, TNIK, CNTNAP3B, TNC, ATP13A4, KIAA0825, GMNN, DAAM2, ERC1, NRBP2, DDIT4, CYP4F12, NADK2, GTF2F2, MYO10, KCNMA1, PDZRN4, EZR, ANKRD6, SIPA1L1, CCDC93, TBXAS1, CFAP96, KANSL1, SOX6, SEMA4B, KIAA0319, SREBF1, HSPH1, MT2A, NRF1, NPAS3, SLC39A11, MTMR3, NPEPPS, RAVER2, PRKCH, HSP90AA1, PPP2CB, NFATC4, ACP6, CD69, DNASE1, ARL15, PTPRZ1, TRAF3IP2, CLDN10, OBSL1, ITGB4, LMO3, ARMC2, GLI2, BACH1, SKIL, GNG12, CNTN1, ARHGEF4, TSC22D2, FCHSD2, TMEM156, SLC6A11, LRTM1, ARHGEF12, TGFB2, RNF149, ANKRD26, MGST1, APLP2, DDX17, RHOB, ERBB4, PMP2, FIGN, PLTP, KATNAL2, VIM, ARHGAP5, IDI1, E2F3, POU2F1, SWAP70, SPAG9, FLI1, CTSH, RBPMS, MGAT4A, OSBPL3, LUC7L3, FIBIN, CCDC40, FOS, CCDC6, IGDCC4, KCTD15, PDE7B, CMIP, SCARA3, RBM38, PNISR, ID1, NR4A1, MMD2, CST3, ASAP3, PRDM11, CTNNB1, TUBB2B, TYROBP, KSR2, PRKCA, BCR, BCAS2, CRY1, WLS, ENTREP1, WASF3, NFIB, WDR19, UNC5D, NR3C2, PHYHD1, PNPLA8, STK32A, SERPINE2, PARD3B, TOB1, ADCY2, APOE, NCAN, BNC2, OXR1, CMTM7, CAPZB, GABRG1, RPL7, TLE1, MAML2, TTC28, GNAQ, DSCAM, FKBP5, KCNJ3, PCSK5, COL21A1, MAPT, NR4A3, RFX2, PADI2, RALYL, SYK, RNF19B, RXRA, AZIN1, CFAP70, GPI, CLEC16A, KSR1, CRISPLD1, CTTNBP2NL, GALNT2, SLC47A2, H2AC6, NKAIN3, SLCO2B1, TRIO, GABRB1, PLXNA2, CAMK2G, PARP8, CACHD1, ZNF423, HSP90AB1, C1orf21, SCIN, MAP2, ADD3, PDLIM5, STK24, DGKG, PLXNB2, CAPN2, ASTN1, MXD4, RUNX1T1, SLC25A33, GRIN2A, DARS1, LRRC7, PID1, PLEKHA5, LHFPL2, ADGRA3, BRD2, UNC80, NBEA, EML6, PDSS2, NEK6, RGL3, NRSN1, MEF2D, ZNF665, TNRC18, PELI1, PTPN14, C5AR1, NUPR1, NAV2, DDR2, PTPRM, CDC37, ALK, ST7, TPCN1, RHPN1, MAPK10, ATP6V0A1, DOK5, SNAPC1, TTYH1, TGFBR3, C1QA, PLEKHA7, P2RY14, RAPGEF2, BHLHE40, TMSB10, RGS16, MKNK1, KCNIP1, SRGN, ITPR2, DPY19L3, BRINP2, ID4, RILPL2, SDC4, WDR6, SLC7A6, ARL5A, FRMD6, CNN3, STON2, HLA-DPA1, CHI3L1

Column: 41467_2020_17876_MOESM7_ESM.xlsx-Data_4-Unnamed_8
Caption: network is built by extracting PPIs from PPI network between cell-type-specific genes (Supplementary Data **4 and Supplementary Note 4**)  Supplementary Data 4
Genes (1544): INPP4A, NCEH1, NIPSNAP3A, DPY30, SV2B, GGT7, PCSK1, GALNTL6, NTSR1, SPOCK2, ADGRB3, RAB2A, PTPRN, ATP1B1, TRNAU1AP, DLD, PLPPR4, TTC3, TMOD2, MYL6, TPM3, GABARAPL2, OCIAD2, GNG3, UBASH3B, EID1, CLVS1, PLCH1, KIF9, KIAA0825, PDZRN3, NALF1, HDAC9, CTIF, INPP4B, DCTN3, RUSC1, IDH3B, SV2A, PPIP5K2, CCDC85A, ATP2A2, COL11A1, OLFM1, FBXO16, SBDS, GPR158, RPL14, THOC7, HSD17B12, MPPED2, FXYD7, TSG101, RSL24D1, ATP6V0B, ZNF385B, YWHAG, MRPL36, DCAF5, FARSB, DAAM1, UNC80, LRRC3B, STRBP, CFAP36, VCP, SEZ6L, FLOT1, CCDC184, MDGA2, NAAA, HCFC1R1, FBXL17, DYNLL2, HCN1, IARS1, RIC8B, MYO9A, CCDC24, BNIP3, TMEM230, UBE2N, EXTL2, SH3BGRL3, NECAP1, VPS28, DDAH1, HSPA4L, KCNQ2, ZCCHC7, CHN1, TRMT10C, LDHB, PCMT1, SGIP1, NAALAD2, ATP8A2, LRP8, FARSA, PCDH8, TRAF3, MIPOL1, CELF2, CLEC2L, EPHA7, RTN3, ZNF208, NSFL1C, PACSIN1, HTR2A, GGH, CCDC136, LY6E, SUPT3H, SYT3, REDIC1, FGF7, DCTN6, RHEB, LRRTM4, SNCB, PCYOX1, MYCBP2, SCN7A, ATP10D, COPE, UBE3A, ULK4, DUSP26, PKIB, NELL2, CLCN3, MRPS11, ST6GALNAC5, SLC25A4, CNTN6, DNAJB6, LDLRAD4, ADAMTS19, KCNQ3, NAPA, PSMC6, RIMBP2, IFT43, MYG1, G6PC3, EPHA5, AMZ2, CHGB, GABRG2, SCN3A, KCNC2, SNRPN, TBCB, ABCA5, MPC2, PKD1, C6orf136, MRPS9, MRPL32, OAT, GPC6, CNTNAP5, FRAS1, OSBPL10, TBC1D19, CEP41, SEMA6D, CTSB, FAM162A, ARHGAP26, MOAP1, MTCL1, ARPC3, ZDBF2, GABBR2, CALB2, ARHGEF11, HECW1, YWHAH, CISD2, LPCAT4, CLVS2, KCNJ6, SYNGR1, GHITM, SNCG, EIF3E, ARL1, ATP6V1E1, AKAP12, CNGB1, CSMD2, CNIH1, GRM8, MAST2, NCDN, TAGLN3, SRSF9, ASAH1, C2CD5, MAPK10, ADAMTS2, TDP2, KIAA0319, CHCHD3, ZNF821, CTBP1, UNC79, KCNN2, GBF1, NPTN, SETBP1, EIF1B, FSD1L, FAR2, LMX1A, STXBP5L, SYT7, TTC39C, SMAP1, PDE10A, GPRC5A, RGS3, ELAVL4, ATL1, MAP1LC3A, HDDC2, OPA1, NDUFB10, NANS, PPM1E, CLSTN3, MRPS16, EMC4, MRPL15, SPTBN4, RPL29, AKR1B1, SYNPO2, CFAP119, CANX, MRPL17, DNAJA1, FLT3, RALYL, SLIT1, NBEA, NDRG3, TUSC2, KLF12, RPL8, RPUSD3, TIAM2, LASP1NB, MARK1, MNAT1, XKR4, SIAE, PTPRN2, SHISA6, BLOC1S2, EPDR1, FRRS1L, RPS26, RUNX1T1, MRPS35, DCTN2, ARF1, ATP2B2, UBB, PDE4D, PSMC4, SF3B2, SCUBE1, EXOC2, CHPT1, PSMD8, ALDH2, CADPS2, CNST, GOT2, DENND6B, SHANK2, TH, COMTD1, ANK3, FAIM2, DGCR2, PCBD1, MED10, SDK1, VDAC3, ZC2HC1A, OLA1, PPHLN1, PRELID1, PPP3CA, PSMB7, PKM, MAP3K5, TRAPPC4, MRPL21, RAB1A, ANGPTL1, ZC3H8, COX4I1, GRIP1, SCN2A, ISCA1, SCG3, BAIAP3, AEBP2, ROCK2, ST8SIA1, SRGAP3, HSP90AB1, YWHAZ, TRIO, DHFR, FBN2, COPS3, GRIN1, TPGS2, ACTR6, UBQLN1, LEPR, BTBD9, SCN9A, GET1, MRPL41, HK1, PAIP2, CDON, ARHGEF28, CHL1, CHMP4B, PAM, NEGR1, SYT16, MLF1, MARCHF4, PTDSS1, CALY, RBMS3, ATP6V1F, LY6H, CHSY3, MYRIP, AJAP1, PPP2R1A, JPH4, KAZN, TERF2IP, LRRC7, TTBK2, FHOD3, THSD7A, SPCS1, ASAP2, NEK10, SPRYD3, TAF7, ADK, ARHGEF12, CADM2, PRKG1, TRPC6, BLVRA, PDXDC1, NTN1, MLF2, PPIA, SYT4, CDH13, DGKI, GABRA1, PTS, IQSEC3, LMTK3, NTRK3, B3GAT2, FIBP, COX7A2L, KCNS3, HMOX2, CAP1, LYRM1, GAP43, SUGP2, TRIM37, ZNF385D, CPNE3, GABBR1, KIF1A, KGD4, PRKAR1B, AFF3, MAP2K1, TSC22D1, LAMTOR5, RGS6, KCND3, HYCC1, JKAMP, ADGRV1, ANKFN1, LUZP2, GSTA4, AHI1, RGS7, RBP4, NAP1L5, CPLX2, GYG1, VWA5B1, PODXL2, PFDN6, TSPAN13, CTNND2, SIDT1, MTFR1L, SCRN1, PLXNA4, CACNA1B, MECR, APMAP, DCC, FARP1, VWC2L, SARAF, GABRB3, SCAI, CNTNAP3B, ARL15, TMEM132B, GSS, NLRP1, SEC62, CCT8, SUB1, CPEB3, ANO10, MED31, MSH2, SERPINI1, JAKMIP1, COX6C, RAP1GDS1, NDFIP1, TUBB2A, ANXA6, LRRC8A, CATSPER2, POLR2E, PIP5K1B, RHBDD2, SYNE1, HS6ST3, RELL2, PAPPA, DTNBP1, TRAPPC2L, ENO1, RTN1, SERINC3, NDUFA5, GLRB, TTC1, DOK5, SYT1, PRDX1, KLC2, GRIA2, EBF1, PJA2, CLTA, FKBP8, GPLD1, TMED9, MROH1, NDUFA8, AP2S1, PAFAH1B3, CEND1, UQCRH, LRFN5, OSBPL8, TXNDC9, TENM2, DYNC1H1, LIN7A, TAX1BP1, GARNL3, ERO1A, PARK7, BCL11A, TDRP, PDXK, GPR162, NRXN3, NDUFA2, NT5C3B, ATP1A1, BICD1, FBXO44, HSPA4, ENTREP2, KCNN3, RGS4, ANK2, TMEM196, SCFD1, GRIK2, ADD2, ACTG1, VDAC1, GFPT1, ADISSP, ACOT8, MBOAT7, RPLP1, CD151, GFOD2, PRDX5, HOOK1, KLHDC10, HSPA8, PPP1R7, CNTN4, VIP, MAPK8IP2, HACD3, PSAP, CAPZB, SHISA9, ACTR10, PPM1L, MARCHF5, CRMP1, CACNA1C, EXT2, PSMD7, ACOT7, PIN1, SLC41A2, ATP1A3, UBA5, RPAIN, PTCHD4, ARPC5L, DZIP3, MAP2, CACNB4, CLDN1, MAEA, ZMYND8, RPS19BP1, PRDX6, KDM5B, TKT, CALM1, TUBB2B, EFNA5, PPA1, SLC3A2, LRRN3, PCDH15, FUT9, SLC18A2, TMCC3, KHDRBS2, SLC44A5, CERS6, CLTC, C6orf62, SCPEP1, PSMD4, MARCHF11, COXFA4, EMB, EPB41, FKBP3, UHMK1, SPTBN1, PLCB4, CHCHD2, DDA1, STMN1, YWHAE, REEP1, TBC1D9, TMEM108, ISOC2, RNF150, GABARAPL1, LIN7B, NDUFS2, ATP1B3, PDHB, LAMTOR2, NUTF2, EIF4E, TMEM106C, GPR63, CCT5, C8orf76, GRM5, MPHOSPH8, TUBG2, INA, GRIN3A, TOMM22, EIF3I, NYAP2, FCHSD2, NRBP1, LAMA3, MRPS23, GRM1, CLSTN2, FRY, CCDC181, CTDSPL, KIF3A, FRMD4A, FSTL4, SQSTM1, ZEB1, AMPH, PLA2G12A, SIAH3, RNF175, TRAPPC3, KCNT2, VDAC2, MRPL4, DAP3, SSB, RAB3C, ADGRL3, FMN1, FAT3, SNTG1, CRACD, PTPN20, DYNC1LI1, RUNDC3A, CMAS, QPCT, TPT1, SLC25A3, MAST1, CNNM1, NPEPPS, MAPT, RSPO2, PPFIA2, MRPL47, IDH3A, BCO2, ZNF248, SAP18, CNRIP1, ICA1L, DAPK1, TMEM9, SLC22A17, LSAMP, ANAPC13, XRCC6, CACNA1A, TUBA4A, PLEKHB2, KCNB2, ATP6V1D, SLC9B2, MLLT11, PITHD1, ANKRD6, CCT7, SDCBP, DNER, NME7, SLC6A3, ELOVL4, ARHGDIA, NDUFS1, GOT1, SDHA, SST, RAB27B, FLYWCH2, PINK1, KCNH7, MED29, STOML2, FBXO2, PACS1, TIMM13, SNCA, LCORL, ISCU, ACHE, SCN8A, NEDD4L, SLC10A4, AP5M1, KPNA2, S100A6, ENY2, CDC42, BBLN, CCT4, ERC1, MTUS2, KIF21A, SULT4A1, KSR2, CFL1, ST3GAL1, SLC35F1, VPS35, PDE3B, CDH8, SNU13, PLCXD3, SGCD, RAP1GAP2, RTN2, FDPS, KCNIP4, NLGN1, CDH12, ASTN1, SLC8A1, REEP5, CNTNAP2, LDB2, CDIP1, ZNF593, DAPL1, CYCS, ICA1, RERG, HOOK2, RALGPS2, NISCH, DHX36, GLS, ST13, EML6, BASP1, NRG1, CHD5, ADCY2, DYNC1I1, SYT14, ROBO2, KCNH5, SERF2, VAV3, TUFM, OGDHL, CCDC85B, PLCB1, GPR176, BRK1, PCSK2, CKB, VWA8, PHYHIPL, RHOF, WNK2, ABCA9, NRCAM, RPL35A, EBF3, PRICKLE2, RRAGA, PHB1, NREP, BCAS2, SYT5, GALNT11, POU3F2, POLR2K, PLPP5, GMDS, GABRG3, KIAA1549, KIAA1958, ERP29, ARPP19, TNRC6A, PCP4, ANO5, MGAT4C, ROBO1, MBD5, AGK, UQCRFS1, LSM10, PDZD7, SCP2, COPS7A, CYB5R1, CHRNA4, JAKMIP2, UBC, ZNF483, PGAP1, CALN1, GAPDH, UBE3D, SHOC2, MDH2, PTPRO, NOL4, PRCP, SEZ6L2, IDI1, COX7A2, KLHL7, PDCL3, ANXA2, HMGCS1, KIAA1191, CUX2, NDUFS3, ARHGAP24, HSPA5, MRPS15, PDZRN4, EVL, CSMD3, SUMO3, ARL6, CCDC25, TMEM147, CLTB, CHST1, R3HDM1, DNAJC7, SOX15, RGS17, TCEA2, SDHC, CACNA1E, VWC2, TMX4, MMP16, STXBP1, ARMC2, VAT1, SVOP, NAA38, SNRPD2, NAPB, SYT17, PLEKHA5, ATP6V0A1, GPATCH8, GPC5, PSMC1, CISD1, SLC38A1, VAT1L, MYT1L, VWA5A, C12orf57, SLC12A5, BMPR2, BTBD10, DPCD, ANKRD35, RAB6B, DNAH14, TBCK, C4orf50, MRPL55, MYH10, SNAP91, FGF9, B4GALT6, MRPS7, SLC25A11, AHCYL2, UQCRC1, POP7, GRP, RFK, TEX15, FABP3, TOP6BL, TM2D2, PSMD6, CALB1, MEST, CMPK1, SNX10, SV2C, TMSB10, NCKAP1, NDUFB4, COX5A, PTPRM, FLOT2, SLC4A10, G3BP2, FOCAD, RUNDC3B, RAPGEF4, AZI2, NARS1, TRIM9, ERC2, UXS1, PLD3, PCDH7, MCTP1, SPATS2L, DOK6, NIPA1, RTN4, STMN2, LAMC1, MLLT3, FER, SLIT2, SRRM4, CAMTA1, RNMT, DDX24, AK1, SLC35F4, COA3, PHTF1, ALDOA, PRDX3, CXXC4, DNAJB9, SLC18A1, CCT2, PPM1K, NDUFS5, ASB4, ABAT, PSMD3, KLHL1, RAC3, TMEM208, ANXA7, COPS8, HINT1, NHP2, ATP13A2, MAPRE3, SPAG7, FGF14, GRINA, MRPL2, UBE2B, ANKRD50, ZYG11B, GSG1L, MYL12B, CDH4, TOX2, GRIN2B, TRMT112, RPL15, OPTN, SYT13, HYDIN, TMEM178B, CSMD1, IMMP2L, ERBB4, HPCAL4, TFPT, SCOC, CTXN3, PPP1R17, LMX1B, GPX3, PRR16, RORA, TMEM232, HSPD1, DRD2, GNAS, EPHA6, SCAND1, DAB1, DLGAP1, CACYBP, LRRC49, ADARB2, C1orf52, SNRPD1, TOLLIP, SCAMP1, ZNF420, SYBU, BAD, MICU1, MYL6B, TMTC1, KCND2, PACRG, MAP1B, BOLA3, SLC23A2, MSI2, NDUFB6, PSMG1, TPI1, MAMDC2, NR4A2, CADM3, SIPA1L2, RNF11, SPTAN1, HSPA12A, ITGB1BP1, CKMT1A, PDAP1, UBE2L3, STAU2, ARHGAP44, IMMT, CCDC6, SERGEF, TSPAN3, CDH10, ST7, RBFOX2, CTNNA2, PTGR1, UNC13A, DEF8, MRPL34, FLRT2, UBE2V2, PPP1R2, IQSEC1, CACNA2D2, CCNDBP1, PFKM, SYNJ1, OXCT1, APP, SRRM3, AGBL4, GPX4, CALM3, SACM1L, OAZ2, MAP3K13, ENPP5, TENM4, TXNRD1, RAB7A, CAMLG, STX12, NDUFV1, TMEM130, ARL6IP5, NDUFB3, RUFY3, UQCRC2, GPRIN3, GLRA3, RYR3, ATP2A3, MAP9, GPR155, RCAN2, CYSTM1, MACROD2, CCK, COX5B, CACNA1D, SEC23A, ATP6V0E2, SOD1, HSP90AA1, DLK1, ANKRD29, TOMM20, WBP2, KCNAB2, SCN1A, NAA20, NSG1, NMNAT2, DYNLL1, STXBP5, TMEM25, DDX1, ADAM23, TSPYL1, LMO3, PNMA2, TSLIG3A, DKK3, FKBP4, PKIA, SNAP25, CAP2, TTC6, NEFM, MRPS6, GDAP1L1, CDK5, PRKAR2B, DGKH, FGF12, CKMT1B, SCN3B, SDC2, CEP126, EIF4A2, CDH11, GABRA4, RIMS1, IFTAP, ADGRL2, LDHA, CORO2A, H2AZ1, EMC3, TUBB, GRHL1, XKR6, PTPRR, KCNMA1, GNAL, CELF4, NEIL2, CCDC124, SYNGR3, NTRK2, TIPRL, PSMA7, CDH18, GRIN2A, FAM3C, KIF26B, EHBP1, TUB, MAGEF1, ITPR1, SCG2, COX6B1, VPS13A, POLR2L, NAP1L1, RPS27L, CEP15, ACO2, ANKRD30BL, MYOM1, CNTN5, PDHX, KLHL29, UBLCP1, GADD45GIP1, XPR1, TXN, DCLK1, APBA1, ARPC1A, MAP1A, TSPYL4, CHRNB3, SERINC1, TMEM179, ABLIM2, RBMS1, PBX1, FMN2, CCNC, FRMPD1, MAGI3, GBE1, NRIP3, IL1RAP, HSPA9, SLC2A13, YWHAB, ATP6V1C1, SKP1, EPHA3, ITM2C, ANK1, PARP8, ACLY, ME1, COMMD8, THY1, DNM1, EFCAB7, CDC50A, RGS16, RIT2, PIK3CA, PMPCA, POMP, PSMD12, SPAG16, TMEM14A, COL21A1, CSRNP3, NRN1, PREPL, DPYSL3, KIF5A, DRC2, RABGAP1L, VEZT, DSTN, CPE, FAM184A, PGM2L1, NACA, NDRG4, NKIRAS1, MDH1, FBXL2, TCP1, NPM2, PEBP1, UGP2, CNTN1, CORO6, SPCS3, SMYD3, ASPH, ZFHX3, SDC1, PKNOX2, KIF3C, HARS1, GRIK1, TAC1, POMGNT2, DNAJB14, SIMC1, ABHD2, ARK2C, MAP1LC3B, RPH3A, UNC5D, CYFIP2, SEMA3E, NDUFV2, CCPG1, HOMER1, AP3S1, PXDNL, ENO2, FBXL15, BTF3, YJEFN3, ELAVL2, OLFM3, FASTKD1, EMC7, CD59, ODF2L, MEAF6, CAMK2G, PSMB1, TUBA1A, STMN3, DSCAM, ANKRD7, TCF25, UTRN, CDC25B, SORCS3, SLC45A1, SAMD3, USP5, UNC13C, PTPRG, YIPF3, PSMB6, SPRYD7, UQCRB, MGST3, TANK, SNX3, GABRB1, TENM3, ZC3H15, TUBA1B, ZMAT3, TGFBR2, CAMK2D, MAGOH, MRFAP1, SLITRK5, TRAPPC1, FBXO22, CACNB2, TUSC3, PRPF19, SEPTIN11, SLC2A6, NDUFAB1, ME3, C2orf80, CAPS2, FABP7, ATAD1, CACNG2, CDKN2D, GRIA1, RIMS2, NQO2, UQCR10, ACAT1, TRIM36, GNB5, DGKE, PGAM1, B4GAT1, BBS7, ABCC5, HMGCR, ZFHX4, PID1, MORF4L1, LPO, CADPS, CTSA, PDE8B, DNAJC12, MRPL13, RIC3, LUZP1, NEBL, TM2D3, IFT57, UQCRQ, CDO1, LRP1B, COPG1, CYP27C1, BCAT1, ZCCHC17, GFRA1, ST8SIA6, CELF5, HLCS, CDC37, GUK1, PCNP, SH3GL2, GARS1, NDUFS8, TMA7, CHCHD6, NCS1, COPRS, CCSER1, COPS4, GRIK3, CAPRIN2, NME5, UBE2T, MIA3, DYNLRB1, ARL3, SLC39A10, CRLF3, PRKCZ, RNF7, PEG10, CBX6, GTF2A2, FAM135B, SLC8A3, CLTCL1, SORBS2, ACOT13, IFT22, PRKAR1A, GPM6A, NETO2, EIF4G2, GOLT1B, VSNL1, LONRF2, CCT3, GDAP1, BNC2, LINGO2, THRB, EIF3K, VPS29, ATP6V1H, DCXR, HMGCLL1, SCN2B, GSTO1, FNBP1L, UQCC1, KLHDC3, KIFAP3, TBCA, FABP5, ABHD3, MX1, UFC1, SLC6A15, GPR149, RAP1GAP, EEF1B2, AURKAIP1, NUP93, CAMK2B, GPR161, RAN, XTBD1, TUBB4B, PDLIM7, NRG3, NNAT, FOXP2, MRPL20, ITM2B, NDUFA3, ABCA10, CPNE6, OBSL1, APLP2, ATP6V1A, KLC1, NEFH, AP1B1, PLA2R1, ATPAF1, TXN2, TRPM3, NDUFA10, RABAC1, COX11, DMTN, TM2D1, SRPK1, RAB3A, FSD1, ASNS, TXNL1, ABTB3, SCG5, FSTL5, NUDT3, SLC25A12, GCH1, MAPK9, COX7C, NSF, TANGO2, GNB2, COL6A1, PSMA4, EPHX2, SCAMP5, NRXN1, SRP14, TMED2, CYC1, CLIP3, PRICKLE1, HERC1, TMEM63B, PSMB5, BCAS4, VPS45, B4GALNT1, GPS1, ELMOD1, UCHL1, CELF3, ATP6V0D1, SLIT3, NDUFAF4, CACNA2D3, LYNX1, MCC, CHRM3, WARS1, KRAS, OSBPL6, NKAIN3, ALDH1A1, ARHGDIG, DMXL2, KALRN, PSMD14, C19orf53, EGFL7, SUCLA2, RET, DGKB, HTR4, ARL6IP4, CACNG3, VAV2, BLCAP, KIAA1549L, DDX10, ARLN, LAMTOR1, RAB18, ABLIM1, NDUFAF3, ARID4A, ANKRD30B, STRAP, PPP2R2C, CSDE1, COL12A1, PRKCB, CNTLN, CCT6A, ATP6V1B2, WDR17, ATP6V1G1, PCLO, EN1, NPNT, DENND5B, CDK14, NDUFA6, PCDH10, PCMTD1, TDG, SARS1
